Source: Rummagene, which extracts columns of genes from supplementary tables. Genes are given as human symbols even where the study used another organism, and not in the table's order.

Genes (5): FES BLM SV2B CRTC3 FURIN
Column: main.nxml--Gene
Caption: in the Middle Eastern populations, most of which were reported in the Qatar population (**Table 5**)  FURIN eQTL variants in the Middle East and gnomAD populationsIRNS2VB, LOC101926928BLM, FURINFESBLMFURINCRTC3SV2BLOC101926928, SLCO3A1

Paper: PMC7843038
